Paper: PMC9534374
Source: Rummagene, which extracts columns of genes from supplementary tables. Genes are given as human symbols even where the study used another organism, and not in the table's order.

Column: fmicb-13-978263.nxml--Primer_name
Genes (9): ACADL, ACTB, ALDH2, FGFRL1, PCCA, PLCB1, PPARD, SIX1, SLC9A1
